Paper: PMC4994410
Gene lists read by software from the paper's tables and supplementary files (Rummagene). Names were converted to human gene symbols, whatever the organism studied; row order is not kept.

Column: 12864_2016_3009_MOESM8_ESM.xlsx-Negative_correlation-Gene_Symbol
Genes (782): FBXL20, TINAGL1, PLEKHH1, NRM, LCOR, FTO, ABCA9, ZNF25, DPY19L3, MEST, TRA2B, SNX14, STK10, CBL, DUSP1, BBX, ZFP69, RCBTB2, ENDOD1, ARHGAP42, CAPN3, BRWD3, PHF6, TMOD4, EFEMP2, FAM180A, STXBP4, GAREM1, ABTB2, TYK2, PYGM, TTI2, KANSL1, UBQLN4, CFL1, CAPN5, PIP4K2B, MAP3K8, PKP4, CCDC89, NF1, DIP2B, ENSA, ZNF287, LONRF3, EPHB2, FN3KRP, RPA1, ATP1A2, GZF1, AGAP1, PBRM1, DSE, PRKD1, CDCA7L, EPHX1, FAM89B, CORO6, ARHGAP39, KDM2A, TULP3, CEP68, PRDM4, HIRIP3, ZNF407, DCAF6, GET4, HDAC7, CTCF, SKP2, PSMB6, SPTB, PCDHB15, MOB1A, TMEM205, LRP5, KLHL5, ZNF275, MXRA7, ZFP62, PRICKLE1, ATP9B, SLC44A3, MAP2K1, ENPP1, TTC9C, RSF1, EBF1, RTN4RL1, EHBP1, BIVM, RBM39, SMAD2, SDC2, FAM13A, HERC4, TAF8, TRIM44, CAMK2D, ANXA6, THSD4, DCP2, IFT172, SLC12A6, MAPKBP1, USP11, HJV, RCOR1, TCEA2, MMRN2, ITGA5, NCKAP5L, FUBP1, EIF4ENIF1, ZNF653, GPATCH2, FRMD4A, AGPAT4, MANBAL, SASH1, CRTC3, TRAF4, KCNQ5, ATP2A2, FRRS1L, RO60, CARMIL2, BID, BAZ2A, HAUS2, CD109, CAND1, LRRN1, ZSCAN2, SESN3, BTRC, MAGI3, LIX1L, SRPK2, BTBD9, LRRFIP2, ZBTB48, NCOA3, TFEB, FGF11, COL21A1, CREB1, PPT1, AP2B1, PCYOX1L, CCP110, EMILIN2, SH3D19, ZNF197, EPM2A, SPIN1, FN1, CNOT6, OLFML3, SYT17, RACGAP1, TTC3, POGZ, NFIA, JSRP1, CORO1C, RABGAP1, FITM1, RESF1, CNNM2, COG5, SLC25A23, NCAM1, ADGRF5, GXYLT2, GLB1L, TMEM233, STRBP, CILP, CCDC102A, AP4B1, PPIH, GAL3ST4, MPZL1, ARID4B, ZZZ3, TNFAIP8, IDH3G, ART3, USP53, CD300LG, RECK, ETFDH, GIPC1, ACADM, LIAS, DLG1, ARMCX6, CLIP4, UNC93A, B4GALT2, COQ9, CANT1, UBTF, ZBTB35, PDE4DIP, GLIPR2, FEM1A, ARL10, MAPKAP1, MCEE, BIRC6, MYOZ3, ANK3, MBNL1, CCSAP, TRIM27, TACC2, CHTOP, PLD3, ZBTB38, P4HA2, NOSTRIN, CTDSPL2, RIN3, ATF2, RCCD1, LIMCH1, NDUFAB1, ZNF397, GPSM2, DDAH2, DNASE2, COL5A2, CLASP1, RAPGEF6, IFNAR1, SCHIP1, FNDC3B, CTTNBP2NL, FKBP9, APOL1, PRRC1, USP48, BARD1, VCAN, REST, SYNRG, PACSIN3, RYK, SLC44A1, NPAT, NDUFB5, ARHGAP45, LRRC75A, DDX5, GTF3C1, ZNF366, CTNND1, SLC29A2, RND3, RBMS3, AP5M1, MDC1, PRRG3, RARB, GFPT1, FKBP10, CDC7, TMEM182, NFIB, DDIT4L, GLG1, CUL7, SLC39A10, NPHP4, PRDX2, MSL3, RBFOX1, NR1D1, PINK1, DOP1A, PLIN5, OPHN1, ARRDC1, FAM110D, DVL1, KBTBD7, TMPO, KATNIP, LRRC30, MAN2A1, NFATC2, MRE11, GRAP2, ZNF454, ESYT1, KIAA1328, PLEKHH2, QRICH1, TBCCD1, OXSM, CSTB, ZNF605, ATP8A1, GALNT10, NPR2, POFUT1, BDP1, SP140, ATXN10, GPD2, FRYL, RGN, MAN2A2, CDK3, MICAL1, DHX57, SERHL2, CASP2, ZMYND8, ZNF687, ARHGAP24, NNT, PTGFRN, COPE, SMG7, MLEC, XPO5, SMAP1, VEGFB, DMTF1, SGCG, ASAP2, EFNB1, WASF2, ZNF79, PLAAT1, CPQ, ZNF613, GLT8D1, CARS1, ATP5F1C, IGDCC4, CRK, ZFPM2, FRAS1, UBTD2, PCSK5, PAK3, PIGS, CDC14B, GOLM2, IPO13, ST3GAL4, CCDC191, SETD5, ANKRD17, TBL1XR1, SPPL3, FNBP1L, ANK1, PGBD1, SPHK2, DGKE, HMGXB4, ACADS, TRIM24, VANGL1, PAN3, CAVIN1, DIP2A, GTF2H3, ADAMTS9, TSPAN9, MGA, RCN3, LRRFIP1, SULF1, ZBTB11, MPDZ, SH3PXD2B, CLDN1, ISLR, XPO1, MYCN, MAN1A2, SBF2, PCGF3, CLIC2, RBPJ, TFAP4, TMEM209, TMEM184B, LRP6, MPC1, GLS, ATF3, CRISPLD2, FMNL3, ARHGEF17, HMG20A, TNRC6B, GPRC5B, IWS1, ARMC9, ZC3H13, CD36, B4GALT7, ZNF577, SEL1L3, EPB41L2, AKAP11, TTC21B, HNRNPLL, MTMR12, PODN, COG3, LUC7L2, WIPF3, UBAC1, MLYCD, ETV1, SDCBP, POLD2, UCKL1, IGSF3, RGMB, AHI1, NT5E, FAM20C, ADAMTS12, KMT2E, ARHGEF2, PRIM1, L3MBTL2, BICC1, PRKAG2, UCP2, SSR1, NDUFB6, CSTF1, CBFA2T2, RAB8A, SNTA1, TRAF3IP2, MEDAG, RUSC2, SLC25A36, MTCL2, SYNE3, NT5M, PYGO2, NPM1, RBM26, IFT27, FAM135A, KLF9, DUSP15, COQ6, PRKACB, ARHGEF10, GK5, DYRK1B, TES, PTPA, SEPTIN8, SQOR, MPC2, SLC2A4, CCS, TLE3, PRRC2C, POGLUT2, QSER1, SENP1, NDUFB4, ATF7, PJA1, ZBTB5, GLTP, FOXO3, FBXL7, PIK3C2B, PRDM5, ZNF652, SCFD1, EYA4, MRAS, ZNF213, KANK1, CDKN2AIP, STK4, TNFRSF1B, LRRC32, BRWD1, TCTN2, SAP130, NONO, SLX1A, HDAC9, HELZ, DROSHA, TRAM2, ALDOA, ULK4, DCTD, AGO3, CSF1, ELMO1, DENND2A, CHST10, ZBTB16, DEPTOR, NR1D2, TTLL12, AQP1, TMEM131L, CD9, FKBP5, TSPYL2, FIP1L1, SLC39A9, HIGD1B, SEC31A, OCIAD1, RPN2, THBS2, PDE4B, TRAF2, TRIOBP, SLC4A2, TOGARAM1, SHPRH, RNF130, SLX4, MFNG, DOCK7, ATP8B2, PRKD3, EXT1, TPGS1, CORO1B, RFC1, CALU, ATP11B, PPM1L, USP3, CDCA4, ZNF641, PODXL, LMO7, ARMCX2, ACADVL, ASXL2, CENPA, ZNF608, MOCOS, CYSTM1, RAB22A, SNX17, FSCN1, MIER2, PRKAA2, IL17RD, MYBPH, ATAD1, TCF4, CTNNA1, TNNC1, STARD9, NEURL1, CHD2, CKAP2L, LATS1, FOXJ2, TRERF1, UBP1, TBC1D14, HMMR, GAMT, SUN1, AP3B1, TP53, DZIP1, ADIPOR2, CAPRIN2, GIGYF2, S100PBP, DDX39B, ACE, SELENON, CPAMD8, TRMT1L, DHRS12, LPAR1, ZSCAN26, NDUFV2, GAPDH, WDR91, DENND2B, TAOK3, FANCM, IFT52, NAP1L3, GNAI3, ESAM, ACTR1A, SH3KBP1, ZNF532, KIFC3, ANKRD27, QTMAN, DENND4C, MBOAT2, NHSL2, RUFY1, SLC23A2, AAGAB, SENP5, ZNF512, INTS10, SMURF2, DZIP3, CYFIP1, KANK3, ADGRL2, TNPO1, AREL1, INVS, APPBP2, TNFSF15, TRDN, ZNF423, SPRY4, C1QA, ZNF436, LRCH3, FAM193B, EPM2AIP1, PCM1, VOPP1, PTPRD, TSPAN18, FSTL1, FAM107A, EPB41L5, AP1G1, SLC31A1, SIRPA, NSD1, ABI2, JCHAIN, TK2, PALM2AKAP2, RARA, NDST2, LRRC17, ZNF629, F8, YWHAQ, PLEKHG5, RALGDS, EIF2AK3, FGFR1, LHFPL6, SLC27A3, ANKRD6, SNX4, RPL3, VIRMA, CD276, PFKM, CIP2A, INTS7, DICER1, PRADC1, GATAD1, ZNF286A, PARD3B, PPIE, GNAQ, ZSCAN20, XYLT2, PIEZO2, ATL2, DGCR8, ZNF280C, BHLHE41, PTPRA, SPART, CHODL, ABCC10, PHLDB2, ZMYM4, DGKH, DDX17, GRK3, COQ3, MLLT10, ZNF235, ADARB1, NSUN6, GSN, EEF1A2, PHKA2, RASSF2, TBCK, DAP, PABPC4, ZNF606, ZNF205, PBX1, PDLIM1, MEOX1, SMARCAL1, PLEKHM2, SLC27A1, CLIP1, MORC2, STX6, KIDINS220, HS2ST1, PARS2, ELOVL1, FXYD1, ASB10, DNAJC27, RFX5, EDEM3, CKM, RTL6, CFLAR, FKTN, SMARCAD1, PPIP5K2, ERBB2, SYT15, SPRY1, OSTC, VASP, PCOLCE2, CCDC8, PROM1, YEATS2, GALNT7, TACC1, CMTM3, APAF1, PHF2, KLHL11, GTF2I, DVL3, ESRRA, PDLIM3, YAP1, PTPRB, ECSIT, FAM171A1, KBTBD4, CD53, ZNF668, CLEC16A, MIB1, ATP10D, CSNK1G3, ZNF132, ARNT, SMPX, UQCRC2, SPTY2D1, GSK3B, CDK4, ABCB6, CPSF6, GPC3, RCC1, GXYLT1, RNF111, CDK14, WDFY3, SCAI
